Paper: PMC10227043
Gene lists read by software from the paper's tables and supplementary files (Rummagene). Names were converted to human gene symbols, whatever the organism studied; row order is not kept.

Column: 41467_2023_38719_MOESM9_ESM.xlsx-TableS7_CLEAR_NetworkExpression-Symbol
Caption: ASAH1, CTSB, CTSD, CTSS, GAA, NPC2, PSAP and TPP1 (Supplementary Fig. 6c, Supplementary Data **7**)  Supplementary Data 7
Genes (63): ABCA2, ABCB9, ACP5, ARSA, ARSB, ARSG, ASAH1, CD63, CD68, CLCN7, CLN3, CLN5, CPVL, CTNS, CTSA, CTSB, CTSC, CTSD, CTSF, CTSH, CTSL, CTSS, DNASE2, GAA, GALNS, GBA1, GGH, GLB1, GNS, GUSB, HEXA, HEXB, HPSE, HYAL2, IDUA, IFI30, LAMP1, LAPTM4A, LIPA, MAN2B2, MANBA, MCOLN1, MFSD8, NAGA, NAGLU, NCSTN, NEU1, NPC1, NPC2, PIP4P1, PLA2G15, PLBD2, PPT1, PSAP, RNASET2, SCARB2, SCPEP1, SGSH, SLC17A5, SLC35F6, SLC36A1, SMPD1, TPP1
